Paper: PMC4865041
Gene lists read by software from the paper's tables and supplementary files (Rummagene). Names were converted to human gene symbols, whatever the organism studied; row order is not kept.

Column: pone.0155530.s001.xls-raloxifene-Unnamed_15
Caption: diseases, inferred GO-BP terms, and direct genes used for these analyses is provided in **S1 File**  Disease and GO term data for repositioned drugs.Inferred GO-BP terms retrieved for diseases treated by the repositioned drugs raloxifene, thalidomide, sildenafil, and for hypothetical drug against Alzheimer disease and type 2 diabetes.(XLS)  Click here for additional data file
Genes (9): CAT, CYP19A1, ENO1, GPX1, IL1B, IL6, SOD2, TNF, VDR
